Paper: PMC11391609
Source: Rummagene, which extracts columns of genes from supplementary tables. Genes are given as human symbols even where the study used another organism, and not in the table's order.

Column: 10020_2024_915_MOESM5_ESM.docx-3-Gene_Name
Genes (43): NFE2L2, OFD1, UVRAG, FNIP1, PHB2, RAB8A, HMGB1, GABARAPL1, TLR4, APOE, LRRK2, SIRT1, TRIM5, FOXO3, PRKAA2, WIPI1, OPTN, RAB39B, TP53INP2, MYO6, KEAP1, SQSTM1, PRKAA1, STK11, IFT20, NUPR1, NOD2, GBP1, ATG16L2, SIRT2, IFT88, OGT, AMBRA1, FOXO1, CALCOCO2, PINK1, S100A9, LGALS3, ATG16L1, ULK2, TP53INP1, TMEM59, HMOX1
